Paper: PMC10761462
Gene lists read by software from the paper's tables and supplementary files (Rummagene). Names were converted to human gene symbols, whatever the organism studied; row order is not kept.

Column: Table_1.DOCX-0-Target
Caption: (differences in threshold cycles between the wild-type F-primer-based assay and the mutated-type F-primer-based assay) (**Supplementary material S1**)  Click here for additional data file
Genes (6): ADRB1, AGTR1, CYP2C9, CYP2D6, CYP3A5, NPPA
